Paper: PMC8646083
Gene lists read by software from the paper's tables and supplementary files (Rummagene). Names were converted to human gene symbols, whatever the organism studied; row order is not kept.

Column: mmc10.xlsx-up-Table_S9_The_up-regulated_mRNAs_were_analyzed_by_GSE104267
Caption: Table S9. The upregulated mRNAs were analyzed by GSE104267
Genes (736): A4GALT, ABO, ACAA2, ACADL, ACKR5, ACMSD, ACOT8, ACSL1, ACSS3, ADA2, ADAM12, ADAMTS1, ADAMTS18, ADGRE2, ADPRH, AGPAT2, AGTRAP, AHR, AIF1, AK2, AKR1D1, ALOX5, ALOX5AP, ALPK1, AMPD3, ANKMY2, ANKRD37, ANPEP, ANXA11, ANXA4, ANXA5, AP3S1, APOL1, APOL2, AQP5, ARHGAP15, ARHGAP9, ARHGDIB, ARHGEF37, ARL4A, ARPC1B, ARRDC2, ASGR2, ASL, ATF3, ATF7IP2, ATL3, ATOH1, ATP1A1, ATP6V0B, B3GNT5, BACE2, BATF3, BCAS1, BCAT1, BCL2A1, BCL7B, BDKRB2, BIRC3, BMAL2, BNC2, BNIP1, BTNL8, C12orf75, C18orf63, C19orf81, C1GALT1, C1QB, C1QTNF6, C1RL, C21orf91, C5AR1, C5orf63, CA2, CAPG, CARD16, CASP1, CASP4, CAST, CAV2, CAVIN1, CAVIN3, CCDC148, CCDC159, CCDC30, CCDC69, CCDC8, CCER1, CCL2, CD14, CD163, CD248, CD37, CD40, CD53, CD68, CD72, CD80, CD82, CD9, CD93, CDC42EP5, CDCP1, CDK18, CEACAM1, CEBPD, CEP112, CEP15, CFAP97D1, CFC1B, CFH, CFHR3, CFLAR, CHI3L1, CHL1, CHRNA6, CHRND, CHSY3, CIMAP1B, CLDN11, CLDN23, CLEC2B, CLIC1, CLIC2, CLIC4, CLMN, CNDP1, CNDP2, CNN2, COBL, COL18A1, COL5A1, COPB2, COTL1, COX17, CPD, CPEB2, CPPED1, CPQ, CPSF4L, CR1, CR2, CREG1, CRIP1, CRISPLD2, CRYZ, CSRP1, CTBS, CTSB, CTSL, CTSV, CXCL10, CXCL11, CXCL16, CXCL9, CYB5R2, CYBA, CYP27A1, DAGLB, DCANP1, DCTD, DEF6, DEFB132, DENND2D, DENND3, DNAJA1, DOCK1, DOCK2, DOCK5, DPPA5, DPYD, DSG2, DTNBP1, DUSP22, DUSP23, DYSF, EFNA2, EHBP1L1, EHD4, EIF4E, ELAVL1, ELK3, ELOVL6, EMB, EMP1, EMP2, ENAM, ENPEP, EPHA2, EPS8, ERICH6, ESR1, ETV2, EVA1B, EVA1C, EVI2B, EXD1, EXOC3L2, F2RL1, FABP5, FAM114A1, FAM162B, FAM221A, FAM241A, FAM50B, FAR2, FBP1, FBXL13, FBXO17, FBXO6, FCER1G, FCHSD1, FCN3, FER, FERMT3, FES, FGF16, FHL5, FIGN, FILIP1, FKBP5, FLNC, FLT1, FMNL1, FOXJ3, FOXP2, FPR1, FRK, FRMD4B, FSCN1, FTH1, FTL, FUOM, FUT4, FZD5, G0S2, GALNT3, GALNT6, GALT, GASK1B, GBP1, GBP2, GBP3, GCH1, GDF3, GJA4, GJD3, GLCE, GLIPR1, GLRX, GMPPB, GNA15, GNG11, GNG12, GP9, GPR132, GPR155, GPR18, GPR37, GPR84, GPRIN3, GRB10, GREM1, GSAP, GSDMA, GSN, GSTO1, GTF2H3, H1-2, H2AC6, H2BC11, HACL2, HAMP, HAVCR2, HCK, HCST, HDAC10, HDGFL1, HEBP1, HELB, HELZ2, HFE, HLA-DQB1, HLA-DQB2, HMGCS2, HMOX1, HMSD, HSPB1, HTATIP2, ICOSLG, ID1, IDO1, IFI30, IFITM2, IFITM3, IFNGR2, IFRD1, IFT25, IL10RA, IL15RA, IL18BP, IL1RAP, IL1RN, IL2RA, IL4R, IL6, INF2, INIP, INSC, IRAK2, IRF1, IRF7, ISG20, ITGA1, ITGB1, ITGB2, ITIH1, ITIH2, JAK2, JCHAIN, JOSD2, KATNA1, KBTBD8, KCNE1, KCNE3, KCNK13, KCNK6, KDELR3, KEL, KIF26B, KLF11, KLF6, KLHL10, KLHL6, KLK6, KMO, KRT15, KRT77, KRT78, KRT80, KRTAP1-1, KRTAP11-1, KRTAP13-3, KRTAP15-1, KRTAP19-8, KRTAP22-2, KRTAP4-4, KYNU, LACC1, LAIR1, LAMA3, LAPTM5, LATS2, LCP1, LCP2, LDAF1, LDHA, LDHAL6B, LDLRAP1, LEPR, LGALS3, LGALS8, LGALS9, LGMN, LIG4, LILRA2, LILRA5, LILRB1, LIN7A, LITAF, LLPH, LOX, LPAR1, LPAR6, LPP, LRRC25, LRRC32, LRRFIP1, LRRIQ3, LTBR, LY75, LYN, MAGEA10, MAGEA11, MAN1A1, MAN2A1, MAPK13, MATN4, MBL2, MBP, MCAM, MCUB, MDM2, MELTF, MEP1A, MGAT4A, MGST2, MICOS10, MITF, MLKL, MNDA, MPP1, MRPL22, MRPL44, MRPL51, MSN, MSR1, MT1E, MVP, MYH9, MYL12A, MYLIP, MYO1E, MYO1G, MYOF, MYRF, NABP2, NAMPT, NCKAP1L, NDRG1, NEMP2, NEU3, NFATC1, NFKBIZ, NIPAL3, NIPSNAP3A, NKX2-3, NKX6-2, NME2, NME5, NMI, NMNAT3, NMRAL1, NOS3, NTAN1, OASL, ODF2L, OLR1, OPN3, OR10J5, OR1D5, OR4D11, OR5A1, OR6C74, OR7A17, OR7A5, OR8D4, OR8K3, OSBPL10, OSBPL9, OSCAR, OSMR, OSTC, OSTF1, P3H2, PABPC4, PACSIN3, PARP12, PARVB, PAX1, PCBD1, PCDHGA7, PDE1C, PDGFA, PDGFRL, PDLIM4, PDLIM7, PECAM1, PELO, PGK2, PGLYRP2, PHLDB2, PICALM, PIWIL4, PJA2, PLA2G7, PLAAT1, PLAAT4, PLAAT5, PLAT, PLBD1, PLCH2, PLD1, PLEKHF1, PLOD3, PLP2, PLPP2, PLS3, PLSCR1, PLXND1, PMAIP1, PMP22, PNP, POGLUT3, POLD4, POLR1F, PPCS, PPDPF, PPFIBP1, PPID, PPP1R14A, PPP1R3B, PPP4R2, PRELID2, PRKCD, PRPS2, PRR16, PRSS21, PRSS23, PSMB9, PSORS1C2, PSRC1, PTGDR, PTGER4, PTPN13, PTPRC, PTPRU, PTX3, PXDC1, PXN, PYGL, RAB11FIP1, RAB20, RAB21, RAB39A, RAB7A, RAC2, RAP1B, RASSF5, RBKS, RBM47, RBMS1, RBP1, RCAN1, RCSD1, REL, REX1BD, RGS14, RGS18, RINL, RIOK3, RIPK3, RNASE1, RNF130, RNF144B, ROR1, ROS1, RPL39L, RRBP1, RTL4, RUBCNL, S100A10, S100A11, S100A13, S100A6, S100A8, S100A9, S1PR3, SAMSN1, SAT1, SEC24D, SEMA3F, SERPINA1, SERPINB1, SERPINB6, SERPINB8, SERPINF1, SERPING1, SGK1, SGMS2, SH2B3, SH2D4A, SH3BGRL3, SH3TC1, SHFL, SHISA5, SHKBP1, SHROOM4, SIAE, SIGLEC14, SIGLEC7, SIGLECL1, SIRPD, SKAP2, SKIL, SLAMF8, SLC11A1, SLC16A3, SLC17A2, SLC1A5, SLC22A15, SLC25A24, SLC25A43, SLC25A45, SLC28A3, SLC2A4RG, SLC2A5, SLC31A2, SLC43A3, SLC47A1, SLC66A3, SLC6A18, SLC6A6, SLC7A7, SLURP1, SMCO4, SMIM10, SMIM21, SNTN, SNX24, SOCS3, SOD2, SOD3, SP100, SP140, SP140L, SPAG17, SPATA4, SPATA6, SPATS2L, SPCS3, SPI1, SPIB, SPMIP3, SPMIP4, SPP1, SPPL2A, SPR, SQOR, SRGN, SSH3, ST14, ST8SIA4, STARD5, STAT5A, STAT6, STC1, STEAP1B, STPG1, STRC, STX11, STXBP2, SULT2B1, SVIL, SWAP70, SYDE1, SYPL1, SYT10, SYTL2, TAGLN2, TAS1R2, TATDN2, TBC1D8B, TCN1, TEAD3, TEAD4, TEK, TES, TGFBR2, THEMIS2, THG1L, TIFA, TIMP1, TLR2, TM4SF1, TMCC3, TMEM106A, TMEM140, TMEM156, TMEM176A, TMEM176B, TMEM59, TMEM69, TMSB10, TMSB4X, TNFAIP6, TNFAIP8, TNFRSF11A, TNFRSF14, TNFRSF1A, TNFRSF1B, TNFSF8, TOM1L1, TPH2, TPM2, TPM4, TPPP3, TRADD, TRAF3, TRIM36, TRIM38, TRIM56, TRIM58, TRIP10, TRPM4, TRPM6, TRPV2, TSHZ2, TSPAN2, TSPAN31, TSPO, TTC12, TTLL7, TUBB6, TVP23C, TXK, TYMP, TYROBP, U2AF1L4, ULK4, UPP1, USO1, VAMP5, VAMP8, VKORC1L1, VMP1, VSIG4, VWA1, WARS1, WHRN, WIPF1, WIPI1, XAF1, YDJC, YIPF5, ZDHHC13, ZEB2, ZFP36, ZIC5, ZNF101, ZNF215, ZNF347, ZNF395, ZNF571, ZNF705A, ZNRF2

Column: mmc6.xlsx-miRTarBase-Unnamed_3
Caption: obtained 143 genes that were common among all four databases (Figure 6A; Tables S4, **S5**)  Table S5. The mRNAs that had binding sites with miR-129-5P were in the miRTarBase
Genes (615): AAGAB, ABCB1, ABCC5, ABCG1, ABHD5, ABL2, ACAP2, ACOT2, ACSL4, ACTR1A, ADAM12, ADAM17, ADAMTS18, ADAMTS4, ADAT1, ADD3, AGO3, AGO4, AK1, AKAP10, AKAP5, AKR7A2, ANGEL2, ANKEF1, ANKRD44, ANKRD9, ANKS4B, ANP32B, AP1S1, APC, APOBEC3C, APOL6, ARGFX, ARID3A, ARK2C, ARL6IP1, ARSD, ARSL, AS3MT, ASB8, ATP8A2, ATRX, BCL7A, BDKRB2, BECN1, BICC1, BID, BIVM, BMPR2, BOD1, BRD3, BRI3BP, BRSK1, BTBD19, C1S, C1orf50, C2orf15, C6orf132, CACNG1, CALCOCO2, CALM1, CAMTA1, CAPRIN1, CBS, CBX4, CBX6, CCDC169, CCDC77, CCNI, CCP110, CCR4, CCR6, CCS, CD226, CD82, CDC42EP3, CDC50A, CDH1, CDK6, CDV3, CENPN, CEP126, CEP41, CEP43, CEP57L1, CERS4, CFAP20, CHCHD5, CHDH, CHMP3, CHRFAM7A, CHRM2, CIAO1, CISD1, CKAP2L, CKAP4, CLDN19, CLOCK, CMTM4, CNDP1, CNTLN, COA7, COL1A1, COL9A2, COLEC10, COX6B1, CPE, CPT1A, CRIM1, CRIPT, CRIPTO3, CRPPA, CTNNBL1, CTNS, CYP27C1, DAB2, DARS1, DCAF10, DCP1A, DCTN6, DDX3X, DEFB118, DENND4C, DHTKD1, DIS3, DMXL1, DNAAF10, DNAH9, DNAJC15, DPY19L1, DSEL, DSG3, DTX3L, DUSP1, DUSP10, DYM, EBF1, EFNB1, EI24, EIF1AX, ELP2, EMCN, EMP2, EOMES, EP300, EPB41L1, EPB42, EPC1, EPCIP, EPN2, EPS8, ERGIC1, ERVMER34-1, ESD, ESR1, ETV6, EXOSC6, EXPH5, FADS1, FAM107A, FAM124A, FAM184B, FAM241A, FASTKD4, FBXL18, FBXL2, FEM1A, FGD4, FGD6, FIGN, FMR1, FNDC3A, FNIP2, FOXP2, FRK, FSD2, FST, GABBR2, GABRB1, GALM, GALNT1, GALNT13, GARIN1A, GATAD1, GDNF, GFPT1, GIN1, GINM1, GJD2, GLB1L, GLCCI1, GLTP, GLUL, GM2A, GMCL1, GMEB1, GNAL, GNAQ, GNL3L, GPR155, GRAP2, GRM3, GSTCD, GTF2H1, GTF2H5, H2AC12, H2BC11, H4C3, H6PD, HAPLN1, HBS1L, HEG1, HMGB1, HMGXB4, HNF4G, HNRNPA1, HNRNPA1L2, HNRNPA3, HOMER1, HOOK3, HOXD11, HSD17B12, HYPK, IBA57, ICOSLG, IGF1, IGF2BP2, IGF2BP3, IGSF9B, IKZF3, IL10RB, IL12RB2, IL40, IMPA2, IREB2, ISCA2, ISY1, JAKMIP2, KANK4, KAT6B, KBTBD6, KCNIP3, KCNJ3, KCNJ6, KCNK6, KCNRG, KCTD10, KCTD16, KDSR, KIAA0319L, KIAA0408, KIAA0930, KIAA1549, KIF3B, KLF6, KLHL15, KLHL5, KNSTRN, KREMEN1, L1CAM, LACTB, LAPTM5, LAX1, LEAP2, LETMD1, LHX9, LIMS1, LINS1, LMAN2L, LMBRD2, LONP2, LPIN1, LPP, LRAT, LRRC2, LRRC40, LRRC55, LRTM1, LSM10, LSM8, LUC7L, LYRM4, LZIC, MAGI3, MAGT1, MAN1C1, MAP2K2, MAP3K13, MAP3K2, MAPK1, MAPK14, MBD1, MBL2, MCM4, MCOLN2, MCRS1, MEMO1, METAP1, METRN, METTL27, METTL8, MICAL2, MIMS2, MIXL1, MLLT6, MLXIP, MMAB, MON1B, MOSMO, MPLKIP, MRPL4, MRPS23, MTA3, MTMR10, MTO1, MYO10, MYO18A, NCF1, NCOA1, NDUFV3, NEUROD2, NFATC2, NFATC2IP, NFIB, NFKBID, NFRKB, NGDN, NIFK, NIPAL3, NKAIN1, NOL4, NOM1, NOTCH1, NPTX1, NR2F2, NR4A2, NRIP2, NSMF, NTNG1, NTNG2, NUDT3, NUP205, NUP62, NWD1, OARD1, OCIAD2, OMD, ONECUT3, ORAI2, OSBPL10, OSTF1, OSTM1, OTUD6A, P2RY10, PAK5, PAN2, PAQR8, PARD3, PARP15, PAX7, PBOV1, PCDH19, PCK1, PCM1, PDE12, PDE3A, PDGFRA, PDPK1, PGPEP1, PHF21A, PHIP, PIAS2, PIGX, PIK3C3, PITX1, PIWIL1, PLA2G12A, PLAAT3, PLEKHM3, PLEKHO1, PLSCR1, PNPLA3, PNRC1, POFUT1, POFUT4, POGK, POLL, POLQ, POLR2D, POTED, POU2F2, POU3F1, PPARA, PPM1K, PRDM1, PRELID2, PRICKLE4, PRKCD, PRKX, PRRC2B, PRRT3, PSMB9, PTCD2, PTCD3, PTMA, PTPN14, PTPN2, PVR, PXMP4, RAB10, RAB13, RAB27A, RAB9A, RABAC1, RAD54L2, RAET1E, RANGAP1, RASAL2, RBBP4, RBM26, RBM47, RBMXL1, RDH11, REEP1, RET, RGS16, RIF1, RND2, RNF103-CHMP3, RNF11, RNF125, RNF14, RNF149, RORA, RPS23, RPS6KA5, RPS6KA6, RRAGC, RRP7A, RSBN1, RSKR, RTTN, RUNDC3B, RYBP, SACK1D, SAR1A, SATB1, SBNO1, SCAI, SCIN, SCN2B, SEC14L4, SEC24D, SELENOI, SEMA3E, SEMA6A, SESN3, SF3A1, SF3A3, SH2B3, SH3BP2, SHISA9, SIGLEC9, SIX1, SLAIN2, SLBP, SLC16A1, SLC25A16, SLC25A33, SLC2A11, SLC2A6, SLC30A10, SLC35B4, SLC35D4, SLC35E1, SLC35E2B, SLC35F6, SLC38A9, SLC44A1, SLC4A1, SLITRK4, SMAGP, SMIM7, SNAP29, SNAP47, SNX2, SORBS2, SOX12, SOX4, SOX6, SP1, SP110, SPCS1, SPIN4, SPRY4, SPTLC2, SRCAP, SRFBP1, ST8SIA3, STAR, STON2, STRN3, SUMO2, SVOP, SWSAP1, SYAP1, TAGLN, TAOK1, TAOK3, TAPBP, TEAD3, TECPR1, TENT4B, TERF2, TEX22, THAP1, THRB, TIAM2, TIMM50, TIMM8A, TIMM8B, TKFC, TMEM120B, TMEM151A, TMEM233, TMEM245, TMEM51, TNFSF13B, TNIP3, TNRC6B, TP53INP1, TP63, TRABD2A, TRAF3, TRIM13, TRIM38, TRIM72, TRMT10C, TRMT2B, TRPM7, TRPS1, TSEN34, TSPAN14, TTC19, TTC28, TTC38, TTC39B, TTF2, TTL, TTLL12, TTPAL, TWIST1, TYW5, UBA6, UBE2F, UBE2G2, UBE2V2, UFM1, UGT2B11, UNC5D, UNKL, USP28, USP6NL, VAPA, VCAN, VIM, VLDLR, VSTM4, WDR82, WEE1, WFDC6, WIPF2, WNT4, XIAP, YAE1, YARS2, YES1, YIPF4, YY1, YY2, ZBTB37, ZBTB5, ZBTB8A, ZC3H11A, ZDHHC15, ZDHHC21, ZFHX3, ZFP14, ZFP82, ZNF154, ZNF215, ZNF226, ZNF25, ZNF277, ZNF285, ZNF384, ZNF410, ZNF419, ZNF429, ZNF440, ZNF462, ZNF500, ZNF502, ZNF519, ZNF554, ZNF573, ZNF655, ZNF699, ZNF703, ZNF708, ZNF793, ZNF845, ZNRF2, ZRANB2, ZYG11B

Column: mmc5.xlsx-4_DataBase_Common_Gene-Table_S4_mRNAs_common_to_all_four_datasets_miRTarBase_miRNAda_miRDB_miRcode
Caption: 32 and obtained 143 genes that were common among all four databases (Figure 6A; **Tables S4**)  Table S4. mRNAs common to all four datasets (miRTarBase, miRNAda, miRDB, miRcode)
Genes (143): ABL2, ACSL4, ADD3, AKAP10, AKAP5, APC, ARK2C, AS3MT, ATRX, BICC1, BMPR2, BRD3, CALM1, CAMTA1, CBX4, CBX6, CCP110, CCR6, CDC42EP3, CDK6, CDV3, CEP41, CIAO1, CKAP4, CLOCK, COL1A1, CPT1A, CRIM1, CYP27C1, DAB2, DUSP10, EBF1, EI24, EMP2, EP300, EPC1, ESR1, FADS1, FGD4, FIGN, FMR1, FNIP2, FOXP2, FSD2, FST, GABBR2, GALNT1, GDNF, GLCCI1, GLUL, GNAQ, GPR155, GTF2H1, GTF2H5, HAPLN1, HBS1L, HEG1, HMGB1, HOMER1, HOOK3, ICOSLG, IGF1, IKZF3, JAKMIP2, KANK4, KAT6B, KIAA0408, KLHL5, LACTB, LIMS1, LPP, LRRC2, MAP3K13, MAPK1, METTL8, MIMS2, MLLT6, NCOA1, NEUROD2, NFIB, NOL4, NR4A2, NWD1, ORAI2, OSTM1, PAQR8, PHF21A, PHIP, PLA2G12A, PLEKHO1, POFUT1, POGK, POU2F2, POU3F1, PRDM1, PRKX, PTCD3, PVR, RBM47, RBMXL1, REEP1, RET, RNF125, RORA, RPS6KA5, RRAGC, RSBN1, SATB1, SBNO1, SCAI, SEMA3E, SEMA6A, SESN3, SHISA9, SLC35D4, SLITRK4, SNAP29, SORBS2, SOX4, SOX6, STON2, TAOK1, TAOK3, TERF2, THRB, TIAM2, TIMM8B, TMEM51, TNRC6B, TTC28, UNC5D, USP6NL, VCAN, WIPF2, XIAP, ZC3H11A, ZFHX3, ZNF154, ZNF25, ZNF462, ZNF655, ZNF793, ZRANB2

Column: mmc8.xlsx-miRDB-Unnamed_1
Caption: genes that were common among all four databases (Figure 6A; Tables S4, S5, S6, **S7**)  Table S7. The mRNAs that had binding sites with miR-129-5P were in miRDB
Genes (1414): A1CF, AADAT, AAK1, AASS, ABCC9, ABCD2, ABCE1, ABHD18, ABHD2, ABHD3, ABL2, ABLIM1, ACER3, ACOX1, ACSL4, ACTN1, ACTN4, ACVR1C, ACYP2, ADAM10, ADAMTS5, ADARB1, ADCY2, ADD3, ADGRF5, ADHFE1, ADPRH, ADRA1A, AFF2, AGO3, AGPAT1, AHDC1, AK3, AKAP10, AKAP19, AKAP5, AKIRIN1, ALDH5A1, ALKAL2, ALOX12B, ALS2, AMD1, AMMECR1, AMMECR1L, AMOTL2, AMPH, ANGPT1, ANKH, ANKRD12, ANKRD16, ANKRD42, ANKRD54, ANKRD55, ANKRD62, ANKS1B, ANO7, AP1S2, AP3B1, AP4S1, APBB2, APC, APCDD1, APOOL, AR, ARGFX, ARHGAP17, ARHGAP5, ARHGEF10L, ARID1B, ARID3A, ARID4A, ARID5B, ARIH1, ARK2C, ARL1, ARL10, ARL17A, ARL5A, ARL6IP6, ARMC9, ARPC5, AS3MT, ASAP1, ASPH, ASPN, ATAD2B, ATF5, ATF6, ATF7IP, ATG10, ATG14, ATG7, ATP10B, ATP11C, ATP23, ATP2B1, ATP2B2, ATP2B3, ATP2B4, ATP5MF-PTCD1, ATP5MG, ATP7A, ATP8B2, ATP9A, ATRN, ATRX, ATXN7, AUTS2, B3GALT1, B3GALT2, B4GALT6, BACH2, BBS12, BBX, BCCIP, BCL11B, BCL2L15, BDNF, BEAN1, BEND7, BEST3, BICC1, BICD2, BKGD, BMP2, BMPR2, BNIP3L, BPTF, BRD3, BTBD10, BTBD9, C11orf97, C1QTNF3, C1RL, C1orf141, C1orf21, C3orf38, C5orf22, C6orf120, C6orf47, C8orf44-SGK3, CAB39, CABP4, CACNA1B, CACNA1C, CACNA2D1, CACNB4, CACNG2, CACYBP, CADM1, CADM2, CADM3, CALM1, CAMK1D, CAMK2D, CAMK2N1, CAMK4, CAMTA1, CAPN13, CASP6, CBLB, CBLIF, CBX4, CBX6, CBX7, CCBE1, CCDC125, CCDC141, CCDC142, CCDC170, CCDC43, CCDC68, CCDC80, CCDC88A, CCP110, CCR6, CD1B, CD2AP, CD38, CD84, CDC42EP3, CDCA2, CDCP2, CDH12, CDH2, CDH23, CDH7, CDH8, CDK14, CDK6, CDKL4, CDKL5, CDKN1C, CDKN2AIP, CDV3, CDYL, CDYL2, CELF1, CELF2, CELF4, CENPP, CEP170, CEP41, CERS6, CFAP20, CFAP68, CFLAR, CGGBP1, CHD7, CHIC1, CHIC2, CHML, CHMP2B, CHRNA3, CHST5, CIAO1, CIAO2A, CIB2, CKAP4, CLCN3, CLNK, CLOCK, CMIP, CMKLR1, CMTM6, CNBP, CNGB1, CNN3, CNNM1, CNOT7, CNTN4, CNTN5, CNTNAP2, CNTNAP3B, CNTNAP4, COA7, COA8, COG5, COG6, COL19A1, COL1A1, COL25A1, COL5A1, COL8A1, CORO2A, COX15, CPEB3, CPM, CPSF6, CPT1A, CRB1, CREB3L2, CREB5, CREBRF, CREM, CRIM1, CRTAM, CSMD2, CSNK1G1, CSTPP1, CTBP2, CTC1, CTCFL, CTDSPL2, CTH, CTNNA2, CTNNA3, CTSS, CTTNBP2, CUX1, CWC27, CXXC4, CYP20A1, CYP27C1, CZIB, DAAM1, DAB2, DAB2IP, DAPP1, DBT, DCAF11, DCAF4L1, DCAF4L2, DCAF5, DCDC1, DCLRE1C, DCP1B, DCX, DDHD1, DDX59, DDX6, DENND10, DENND1B, DENND5B, DESI2, DFFA, DGKE, DGKH, DGKI, DHRS7, DLC1, DLGAP4, DLK1, DMD, DMRTA2, DNAJA2, DNAJB5, DNAJB6, DNAJC13, DNAJC21, DNAJC6, DNMT3A, DNPEP, DOCK3, DORIP1, DPH3, DPH6, DSE, DSTYK, DTD1, DTD2, DTNA, DUSP10, DUSP5, DUSP6, DYNLT3, DYRK2, EBF1, EBF3, EDA2R, EEA1, EEF1AKMT2, EEF2KMT, EFCAB11, EFR3A, EI24, EIF3J, EIF4G3, ELAVL1, ELAVL2, ELAVL3, ELAVL4, ELF1, ELK3, ELK4, ELOC, EMP1, EMP2, ENAH, ENTHD1, ENTPD1, ENTPD3, EP300, EPC1, EPHA8, EPM2A, ERAP1, ERBIN, ERC1, ERCC6, ERI2, ERMN, ERP44, ESR1, ETNK1, ETS1, ETV1, ETV5, ETV6, EVI2A, EXOC5, EXOG, EYS, F13A1, F2R, FADS1, FADS6, FAM111B, FAM114A2, FAM135B, FAM13B, FAM177B, FAM237A, FAM43B, FANCD2OS, FAT3, FBXL4, FBXO33, FBXW7, FCHO2, FCHSD2, FCRL2, FGD4, FGF12, FGFR1OP2, FHIP2A, FIGN, FKBP2, FKBP5, FLT1, FMN1, FMR1, FNDC5, FNIP2, FOXN3, FOXP2, FOXP4, FPGT, FRMD3, FRYL, FSD1L, FSD2, FST, FSTL4, FSTL5, FTHL17, FUT8, FUT9, FXN, FXR1, FZD3, FZD4, G3BP1, GABBR2, GABRA3, GABRA4, GABRB1, GABRG1, GABRG2, GALNT1, GALNT12, GALNT6, GANC, GAPVD1, GAREM1, GATAD1, GBP7, GCLM, GDA, GDE1, GDNF, GFRA2, GHR, GID4, GINS3, GINS4, GJC1, GK, GK5, GLCCI1, GLUL, GLYR1, GMFG, GNAI3, GNAQ, GNRHR, GOLT1B, GOSR1, GPC6, GPR135, GPR155, GPR161, GPR171, GPR180, GPR37, GPR82, GREM2, GRHL3, GRIA4, GRID2, GRIK2, GRIN2A, GRIP1, GRK3, GRM1, GRM5, GRM7, GSK3B, GSPT1, GSPT2, GTF2A1, GTF2H1, GTF2H5, GTPBP10, GXYLT1, GYG1, GYPA, H2AZ2, HAPLN1, HBS1L, HCN1, HDAC9, HDGFL3, HECA, HEG1, HELQ, HEMK1, HEPHL1, HEXIM1, HGF, HIC2, HIP1, HIPK1, HIPK2, HLA-DQA1, HLCS, HMGA2, HMGB1, HNRNPR, HOMER1, HOOK3, HOXA5, HOXC10, HS1BP3, HTR1F, HTR2A, HYCC2, ICA1L, ICAM4, ICOSLG, IFFO2, IFI44L, IFT22, IFT80, IGF1, IGF1R, IGF2R, IGIP, IGSF3, IKZF2, IKZF3, IKZF5, IL17RB, IL1RAP, IL27RA, IL3, IL6ST, IMPG2, ING3, INHBC, INO80D, INTS6L, INTS7, IPCEF1, IPO7, IPO9, IQCE, IRF1, ISG20L2, ITGB5, ITPR1, ITPR2, IVD, IYD, JADE1, JAG1, JAKMIP2, JARID2, JDP2, JPH4, KANK4, KAT6B, KBTBD13, KCNAB1, KCNB1, KCND2, KCNJ6, KCNK1, KCNQ3, KCNS1, KCNV1, KCTD1, KCTD20, KCTD21, KCTD4, KCTD8, KCTD9, KDM2A, KDM2B, KDM5A, KIAA0040, KIAA0232, KIAA0408, KIAA0825, KIAA1210, KIAA1586, KIAA1958, KIF13A, KIF1B, KIF26A, KIF5B, KLF13, KLF17, KLF6, KLF7, KLF9, KLHL1, KLHL24, KLHL28, KLHL31, KLHL32, KLHL5, KLHL8, KMT2A, KMT2C, KPNA4, KPNA6, KPNB1, KRT26, KRT28, KRTAP17-1, KRTAP3-3, L1CAM, L2HGDH, LACTB, LAMA4, LANCL1, LARP1, LBR, LCN10, LDAH, LDB3, LEPROT, LEPROTL1, LHX2, LIMS1, LIN28A, LIN54, LINGO2, LMNA, LMO7, LOXHD1, LPGAT1, LPP, LRIG1, LRIG3, LRP12, LRRC2, LRRC28, LRRC4, LRRC4C, LRRC58, LRRC74B, LSM11, LSM12, LSM8, LURAP1L, LYPD1, LYRM7, LYSMD3, MAF, MAN1A1, MAN1A2, MAP2, MAP3K13, MAP3K20, MAP3K7, MAP6, MAP6D1, MAP7, MAPK1, MAPRE1, MARCKSL1, MARVELD3, MAST4, MATN2, MATR3, MAVS, MBD4, MBNL1, MBNL3, MBP, MCTP2, MCTS1, MDGA2, MDM4, MEAF6, MEAK7, MED12L, MED13L, MED26, MED29, MEF2A, MEF2D, MEGF11, MEIS2, MEPE, METTL2A, METTL8, MEX3A, MFAP3L, MGLL, MIB1, MIER3, MIMS2, MINAR1, MINDY2, MIS12, MLLT6, MLXIPL, MMAA, MME, MMP19, MMP28, MPP7, MRI1, MROH1, MRPL35, MRPL44, MRPL57, MRPS2, MRTFB, MSI2, MTCL2, MTCL3, MTDH, MTF1, MTF2, MTMR9, MTR, MXD4, MYCBP2, MYCT1, MYLK3, MYO5A, MYO9A, MYRIP, MYT1L, NAA15, NAA16, NAA35, NAAA, NAIF1, NALF1, NANP, NCAM2, NCKAP5, NCOA1, NDEL1, NDFIP2, NDRG3, NDST3, NDUFA10, NEBL, NEDD1, NEGR1, NEUROD2, NEXMIF, NF1, NFATC3, NFE2L2, NFIA, NFIB, NFIC, NFKB1, NFX1, NIBAN1, NIPBL, NLGN1, NMD3, NMNAT1, NMNAT2, NNAT, NOL4, NOS1AP, NPEPPS, NPHS2, NPY2R, NR2C2, NR3C1, NR4A2, NR5A2, NRG2, NRN1, NRXN1, NRXN2, NRXN3, NSL1, NT5DC1, NTM, NTRK2, NUDT4, NUFIP2, NUGGC, NUP43, NUP50, NUP58, NUS1, NWD1, NXT2, ODAPH, ODF2L, OOSP2, OPA3, ORAI2, ORC4, OSBPL8, OSTM1, OTUB2, OTUD6A, OTUD6B, OTUD7B, OTX1, OXNAD1, OXR1, P2RY1, P4HA2, PABPC3, PABPC5, PAG1, PAIP1, PAK3, PAK5, PALM2AKAP2, PALMD, PANK2, PANX3, PAPOLG, PAQR8, PARD6G, PAX5, PAX6, PBX1, PBX3, PCBP2, PCDH10, PCDH11X, PCDH11Y, PCDH15, PCDH17, PCDH18, PCDH7, PCDH8, PCDH9, PCLO, PCYOX1, PDCD6, PDCD6IP, PDCD7, PDE12, PDHX, PDIK1L, PDP2, PDS5A, PDZRN4, PELI1, PELI2, PERP, PEX11A, PF4, PF4V1, PGAP1, PGBD3, PGM3, PGR, PGRMC2, PHACTR2, PHACTR4, PHAX, PHF12, PHF20, PHF21A, PHF3, PHIP, PHKG2, PIAS2, PIAS4, PIEZO2, PIGBOS1, PIGK, PIGM, PIK3R1, PITPNB, PKD2, PKHD1, PKHD1L1, PKNOX1, PKP2, PLA2G12A, PLAAT5, PLAGL2, PLCG1, PLCXD3, PLEKHA8, PLEKHH3, PLEKHO1, PLPP6, PLPPR4, PLSCR2, PLXDC1, PLXDC2, PLXNC1, PMEPA1, PNPT1, POF1B, POFUT1, POGK, POLD3, POLH, POLR1C, POLR2E, POLR3E, POU2F1, POU2F2, POU3F1, PPCS, PPHLN1, PPM1K, PPP1R12A, PPP1R3B, PPP2CB, PPP2R3A, PPP3CA, PRCP, PRDM1, PRDM10, PRDM5, PRELID2, PREPL, PRH1-TAS2R14, PRKAA2, PRKACB, PRKAR2A, PRKCB, PRKCE, PRKD3, PRKX, PRPF4, PRR11, PRRG2, PSD3, PSMG2, PTCD1, PTCD3, PTER, PTGER3, PTGES3, PTGR1, PTP4A1, PTPN4, PTPRF, PUM1, PURA, PVR, PWWP2A, PWWP3B, QKI, RAB10, RAB22A, RAB23, RAB3B, RAD23B, RAD51B, RARRES1, RASGRF2, RASSF2, RASSF5, RASSF6, RB1, RBAK, RBFOX1, RBFOX2, RBFOX3, RBL1, RBM12, RBM25, RBM27, RBM33, RBM41, RBM47, RBM48, RBMS1, RBMS2, RBMS3, RBMXL1, RBPJ, RBPMS, RCOR1, RDX, REEP1, REL, REP15, RET, RETREG1, RFX3, RFX7, RGS17, RGS19, RGS5, RHOBTB2, RIMS2, RIPOR2, RLIG1, RMP64, RNASEH2B, RND3, RNF125, RNF13, RNF212B, RNF217, RNF32, RNF38, ROCK1, ROCK2, ROR1, RORA, RPIA, RPL36A, RPL7L1, RPS6KA5, RPS6KB1, RRAGC, RRAGD, RSBN1, RUFY3, RUNX1, RUNX1T1, RYR2, S100A2, S1PR3, SALL4, SAMD9, SAMSN1, SAPCD1, SATB1, SAV1, SAXO1, SBF2, SBK1, SBNO1, SCAF4, SCAI, SCARA5, SCML4, SCN8A, SDAD1, SDHAF3, SDHB, SDK2, SEC14L1, SEC22C, SEC23A, SEMA3A, SEMA3E, SEMA6A, SEPHS1, SERINC3, SERP1, SERPINB13, SESN3, SESTD1, SETBP1, SETD9, SETDB2, SETX, SFMBT1, SGCB, SGCD, SGIP1, SGK3, SGMS1, SH3GLB1, SH3KBP1, SHC4, SHFL, SHISA9, SIAH1, SIM1, SIM2, SKP1, SLC10A7, SLC13A1, SLC16A12, SLC16A6, SLC16A7, SLC17A6, SLC1A2, SLC25A23, SLC25A24, SLC25A25, SLC25A46, SLC26A2, SLC2A10, SLC2A12, SLC2A8, SLC35D4, SLC39A14, SLC43A1, SLC43A2, SLC5A7, SLC6A20, SLC7A1, SLC7A10, SLC9A7, SLIT3, SLITRK4, SLU7, SMAD2, SMAD4, SMAD9, SMARCC1, SMG1, SMIM14, SMIM21, SMIM9, SMYD4, SNAP29, SNRNP27, SNTN, SNX1, SNX27, SOBP, SOCS2, SORBS2, SORL1, SOS2, SOX11, SOX14, SOX4, SOX6, SP100, SP3, SP4, SP8, SPAG1, SPAG9, SPIN2A, SPIN2B, SPIN3, SPIRE1, SPN, SPOP, SPPL2A, SRGAP2B, SRGAP2C, SSH1, SSH2, SSPN, SSTR2, ST3GAL2, ST6GAL2, STAT5B, STEAP2, STIM2, STK17B, STON2, STOX2, STRN, STX3, STXBP5, STXBP5L, SUGP2, SUMO2, SUN2, SWAP70, SYNC, SYNCRIP, SYNDIG1, SYNPO2, SYT16, TAB1, TACC1, TAF5L, TAL1, TAOK1, TAOK3, TARS2, TASL, TASOR2, TBC1D30, TBL1XR1, TC2N, TCEAL7, TCF20, TCF4, TCN2, TDRP, TEAD1, TECRL, TENM1, TENT4B, TENT5A, TERF2, TES, TET2, TFDP2, TGIF2, THAP2, THAP9, THRB, THSD4, THUMPD1, TIAL1, TIAM2, TIGAR, TIMM8B, TIPARP, TLN2, TM2D3, TMEFF1, TMEM106B, TMEM121B, TMEM123, TMEM132B, TMEM168, TMEM178B, TMEM192, TMEM201, TMEM220, TMEM223, TMEM236, TMEM245, TMEM267, TMEM33, TMEM50B, TMEM51, TMEM65, TMEM67, TMEM74, TMEM97, TMOD3, TMPO, TMTC2, TMTC4, TNFRSF9, TNFSF10, TNFSF11, TNFSF14, TNKS, TNPO1, TNRC6A, TNRC6B, TNRC6C, TOB1, TOB2, TOE1, TOMM40, TOMM6, TOX, TPM3, TRABD2A, TRABD2B, TRAF3IP2, TRAPPC9, TRDMT1, TRDN, TRIM33, TRIM49, TRIM49C, TRIO, TRIP13, TRMT9B, TRPC5OS, TRPM1, TSHZ1, TSHZ2, TSPAN13, TSPAN6, TSPYL4, TTC14, TTC23L, TTC28, TTF1, TTK, TULP4, TXNDC15, TYMS, TYW1, TYW1B, U2SURP, UBASH3B, UBE2K, UBE2R2, UBLCP1, UBN2, UBR1, UGCG, UGT2B15, UNC13A, UNC13D, UNC5D, UNC80, UNK, UQCRB, UQCRHL, USF3, USP10, USP13, USP38, USP49, USP6NL, USP9X, UVSSA, VAMP1, VASH2, VCAN, VCP, VCPIP1, VEZT, VGLL3, VGLL4, VHL, VIPAS39, VPS26A, VPS29, VPS36, VPS4B, VPS53, VSIG10, VSTM4, VXN, WDFY1, WDFY3, WDR35, WDR59, WDR5B, WDR7, WIPF2, WIPF3, WNK3, WNT5A, WNT8A, WWC1, WWOX, WWTR1, XAF1, XIAP, XIRP2, XKR4, XKR6, XPNPEP3, XPO7, YBX1, YIPF5, YIPF6, YME1L1, YPEL5, YTHDF2, YWHAB, ZBTB10, ZBTB20, ZBTB33, ZBTB34, ZBTB4, ZBTB44, ZBTB46, ZBTB7A, ZBTB8A, ZC2HC1A, ZC3H11A, ZC3H15, ZDHHC20, ZDHHC23, ZEB2, ZFHX2, ZFHX3, ZFP1, ZFP36L1, ZFP36L2, ZFP82, ZFP90, ZFP91, ZFX, ZFYVE16, ZKSCAN1, ZMAT2, ZMAT3, ZMIZ1, ZNF101, ZNF106, ZNF112, ZNF154, ZNF208, ZNF25, ZNF264, ZNF268, ZNF280D, ZNF281, ZNF33A, ZNF37A, ZNF385B, ZNF385D, ZNF407, ZNF426, ZNF441, ZNF462, ZNF470, ZNF471, ZNF483, ZNF516, ZNF555, ZNF563, ZNF570, ZNF609, ZNF618, ZNF621, ZNF626, ZNF655, ZNF669, ZNF674, ZNF678, ZNF696, ZNF704, ZNF716, ZNF780B, ZNF793, ZNF83, ZNRF1, ZNRF3, ZPLD1, ZRANB2, ZRANB3, ZSWIM6, ZXDA
